Paper: PMC8674185
Source: Rummagene, which extracts columns of genes from supplementary tables. Genes are given as human symbols even where the study used another organism, and not in the table's order.

Column: Table_8.xlsx-22_common_genes-JAK1
Caption: Click here for additional data file
Genes (21): TLR4, HIF1A, ERAP1, BRD3, PAK2, CBL, EDNRB, TXNIP, CRY1, ABCC9, CD38, KCNN3, HNMT, SETD7, RGMA, SMAD1, JAG2, TRAF6, FOLR2, BRPF1, ACKR3

Column: Table_6.xlsx-218_overlapping_genes-HMGB2
Caption: Click here for additional data file
Genes (217): S100B, DEK, CSF1, TYRO3, FBXW7, CD38, KHK, LGMN, PEPD, ACVR1, CD86, KCNJ4, UCP2, ANXA1, MTAP, C1QBP, ERAP1, RGMA, CD59, CD44, CSF1R, PPOX, FPR1, MYLK, CREB1, CCL2, CD83, FAS, CRY1, MTM1, TREM2, PDE4C, CASP6, KCNA1, FAAH2, ALDH2, SUMO1, HMGB1, TGFB2, OLR1, RNF6, PAK2, C1QB, PDE4D, CD4, CDC7, AOAH, JAK1, KCNN3, DCLK1, GEM, ABL1, TAP1, BTK, GPR34, OAT, PDXK, VDAC2, NEDD4, KCNT1, CLK1, PPM1D, S1PR1, RIGI, MAPK3, TOP1, HPGDS, ABCC9, PRKDC, DDR2, HDAC2, MMP17, PLD2, ANXA2, CLK4, HNMT, DCLK2, HSPB8, PTPRC, FGF1, YAP1, CSF3R, EGR1, BCR, RAC1, TLR1, AHR, ROCK2, E2F1, OGFR, MBNL2, VDAC3, IL18, CDK5, TAOK3, NAMPT, PTAFR, CASP4, S1PR3, MERTK, ANXA5, HDAC1, ADAM8, VDAC1, HIF1A, E2F3, BMI1, FGL2, ASIC2, JAG2, BAZ2B, PPT1, SRR, DDX5, ABHD6, STAT1, APEX1, TXNIP, PDGFC, MTF1, HMOX1, TBK1, BCL6, PRDX4, VIPR1, TEP1, HRH3, KCNH3, GRM2, CASP8, PSIP1, LPAR5, CD9, RGS12, CLCN3, IL16, SENP8, TPP2, PDK1, STAT3, TLR2, BRSK2, TLR7, LDHA, FZD7, FGF2, GRM8, CBLB, CASP7, CBL, WWP1, GALC, CXCR4, ADRB2, C5AR1, KCNC4, FNTA, SF3B1, HCK, BRD3, LIMK2, EPHB6, RTN4R, CD37, NEK1, PARP2, LY96, NTRK2, DLL1, TLR4, IL12A, PKN1, CLIC1, VCAM1, RAF1, C1S, PLTP, LYN, EDNRB, RIPK2, DCK, FOLR2, HDGF, IRF8, CASP3, GRM7, BMP2K, SSRP1, HPSE, P4HA1, KDM3A, BRPF1, MKNK1, SMAD1, ADCY2, TNKS2, ADRB1, TLR3, PYGL, CASP1, CAV1, ROCK1, CCR1, FNTB, LPAR6, TERF1, SOS1, JAK2, DNMT1, SETD7, KAT2B, MANF, PLK2, ACKR3, ELK3, TRAF6, SFRP4

Column: Table_3.xlsx-1210_overlapping_driver_genes-ADAMTS5
Caption: Click here for additional data file
Genes (1195): NOVA1, PEX11A, GALNT13, ATF7, CRKL, KLHL13, SUPT4H1, SMARCC2, PAK2, BMPR1A, IRF3, SULT1A3, ZFX, FZD9, ZNF658, MAP3K11, PWWP2B, PYGO1, SORD, RBAK, PIM3, ZNF398, NONO, LIPT2, PHF23, FBXW5, AMDHD2, FANCF, HECTD4, UCK1, ALG10, SDC3, HEATR1, KLF12, PDE1C, ANXA7, IGF2R, SEPHS1, NLGN1, TSHZ1, ATAD2, DDX21, C5, AKR7A3, ZBTB17, SEMA6A, HMGXB4, POMK, SOX11, IMMP2L, TRDMT1, ZNF669, SF3A1, CLASRP, RPLP0, FAAH, EYA1, SRD5A3, BRAP, MGAT4C, ADRA2C, ABCF2, NME6, SRI, ZNF746, NFIX, PRCP, IPO8, ZNF148, NEK4, G3BP1, POLR3B, ZNF114, CTCF, VCAN, SLC22A14, MEPCE, GSTO1, ZNF254, EIF4G2, TIMP3, KLF13, FAM120C, HCN2, MRPS17, APCDD1, ZNF620, ERCC4, OBSCN, EBF1, CPNE3, ARHGAP31, PLCD3, UHRF1, DPF3, IDH1, ZHX3, PHKG2, UBR4, CBX5, ARFRP1, SRGAP1, CSTF1, NCOA1, ZNF460, RAPGEF3, SALL2, USP10, CDK15, RPL39L, DERA, GAMT, MSL3, CPEB1, SPTLC1, TRRAP, CARNS1, KAT7, ALG10B, QDPR, GPR161, PRMT3, ZNF484, PRKCA, CBX8, ZNF699, ZFP3, POU5F1B, EEF1A1, RIN2, BCLAF1, ZNF107, SENP8, MATN1, DDX6, AIRE, ADCY3, FIGNL1, ALDH1L2, MTMR3, ZNF800, BCDIN3D, POU2F1, PAG1, MIF4GD, PPIG, KDM3B, MCOLN1, ABHD4, SMARCA1, SLC22A15, GMEB1, DTD2, ALDH1B1, NSD1, METAP2, ASXL3, NAA35, RRP1B, SLC7A1, NT5E, LBR, LIMD1, ZC3H14, XRCC6, DYSF, POP1, ZSCAN25, CHKB, B3GAT3, DDX19A, ZKSCAN4, OR52E2, ADAM33, CTPS2, RNF138, MANEAL, ME1, CR2, GPR137, BARX2, RNF10, FBXW8, ZNF843, ZHX2, ZNF616, ANKIB1, SEMA3D, GZF1, OGFOD1, TRPM1, GPR107, ZNF502, ZNF852, AMMECR1L, COL9A3, FUBP3, ACOX1, SUMO2, HYAL1, DDX23, ABCA1, MEX3A, ANP32A, ZNF626, ZNF143, ZNF486, PRIM1, ZC3H12C, GPT2, PHF2, ZNF557, TERF1, ATP2B4, EDNRB, ISG20L2, GANC, PNPLA8, PIKFYVE, ADCY7, B4GALNT4, TRIM3, CDH19, RBM27, TNNI3K, SEMA4C, PRODH, GHRHR, PHF21A, CDH2, FOXRED2, KMT2E, ZBTB26, ARSA, POLH, TRADD, NUDT14, ELP4, PHYH, PNPO, ULK3, ADAMTS15, PTPRG, NFIC, MMP16, ZNF561, EP300, DIMT1, EIF4H, THAP1, TSHR, EXT2, ZXDA, NEIL1, PAOX, ACLY, ARSB, USP13, PECR, ADCY10, MBTPS2, POLR1A, GP1BA, CANX, LRRN3, RFX5, ZBED3, SLC25A15, ZNF710, FAT4, ZNF827, TXN, IL12A, DPP8, SEMA3B, KDM5B, ZNF423, NPR2, PTGDS, ZC3H13, ZNF772, PIK3CA, SENP1, RFPL4B, ZNF250, RNF123, SMAD5, DUSP19, SOX6, SCYL3, SLC28A3, POU3F2, NR3C1, NCOA2, SRCAP, EDF1, HMGB3, ZNF429, MRPS9, UBAP2L, MRPL2, TRIM25, MAN1B1, CDYL, ZKSCAN5, ZNF776, PHKB, ADGRV1, KHSRP, SHMT2, SMAD1, TNFRSF21, ARHGAP19, ATF1, EIF4A1, PTGES, EXT1, ZNF609, ARL2BP, TSLIG1, TGFBRAP1, IKBKG, DHX33, FOXO3, GLRX2, HPN, ZNF558, WDR43, VTCN1, TGS1, ZFYVE19, SENP2, UGDH, ACOT8, NSUN3, CLNS1A, CORO1C, ABCA7, SYNJ2, ATRN, PYCR1, MID2, GTF2F1, ZKSCAN2, CPSF2, TSR1, GANAB, SARS2, KDM1B, ZNF136, HAUS7, PI4K2B, SYDE2, COX7A1, KCTD13, CCT3, SND1, ZCCHC10, AK7, ZNF2, ST3GAL4, FADS3, ZNF674, PEAK1, NKX6-2, ZNF410, SIGIRR, SLC14A2, RPL38, ZFP37, FADS2, ZNF555, ZNF100, SF3B3, PURB, ADK, KAT6B, RBM23, PLEC, GLDC, TFDP1, ILF2, NR2F6, HNMT, OR2L5, NEK3, ASL, ZBTB20, MASP1, SLC12A4, SP4, EGFR, RFWD3, RHBDD1, GRHL3, MALT1, SP3, WDR5B, BZW1, HDAC10, INTS12, SP2, SLC25A10, MEIS2, EIF4E, ASCL1, TFAP2A, NOP9, SMAD2, VEZF1, ATF6, PRKD1, TRIM39, CCDC169-SOHLH2, MID1, EZR, CYP2C8, CIAO1, ZBTB39, NOTCH1, SLC25A14, ADAR, ZBED4, ZNF771, WNT8B, THOC7, PGGT1B, ZNF641, CYB5R2, PRKD3, ROBO1, KDM5A, ZNF462, RDX, ZNF157, PAICS, DHFR, POLR2D, MZF1, TOP1, YTHDF1, PIGY, UTS2B, BTBD8, KCTD5, PHC3, MTHFD2L, ZNF430, NDUFAF5, ZNF124, SLC16A2, LCLAT1, RSPRY1, CTSO, THAP4, JUND, MAFK, BRD3, DHTKD1, SMARCA5, ARNT, ZNF431, ZFP91, AASDH, BACH2, LRP6, TAF2, ESCO2, CBL, TIGD7, RBM7, ZNF627, WNK3, ZNF491, ZHX1, GABPA, PNMT, PAXIP1, GRID2, DCLRE1B, CNOT4, KLHL20, DSEL, POLN, CHAMP1, ZC3H10, GAK, CERS4, ABHD8, TOPORS, HNRNPA0, TJP2, LCMT2, HENMT1, CTDSPL2, IFIT5, ZNF501, DCAF7, UBE2E1, THG1L, TKTL1, MAVS, AMT, CES5A, ZNF253, SHPRH, EIF2AK1, CHAD, RNF4, BBX, ZNF660, TAF7, ENTPD7, DPP7, DCAF12, ALG11, ATP6V0B, NAT14, ZFP57, FZD8, HSD17B3, GNA12, PTPRA, ASXL2, NFYA, SMC1A, EPCAM, BRWD3, GPR75, ZFAND2B, SLC2A8, SLC25A53, ZNF281, ZNF197, GNA13, ZNF3, ZNF425, ZNF709, PABPC5, CCDC47, NMB, TXNIP, PTPDC1, HDX, NTN3, RPP25, ZBTB33, TSLIG2, SLC39A9, APEX1, SORBS1, GPD2, CHKA, BKGD, GNL3L, ZDHHC2, DPYSL3, CHUK, CHST11, CREBBP, RBM22, NPAS3, PDAP1, MTDH, ZNF490, ZCCHC7, FDXACB1, CNBP, CDK10, HEATR6, ARID5B, CTDNEP1, RASSF2, MSI2, SMNDC1, PKNOX1, CLCN3, FKTN, E2F5, DARS1, NHLH2, GRM3, SLC6A12, SIN3A, CDC25A, PIGB, ASB7, HIVEP1, GART, TRIM24, PGM3, PARP11, DCUN1D1, UST, CD22, LCAT, HS3ST5, TET1, CYB5R4, CASP2, ZNF22, ZNF592, RNF2, RBMXL1, SLC35F2, ZDHHC15, SMARCE1, PIGW, CPT1C, RIN1, CSTF2, ZKSCAN8, SAP130, PDE12, DIS3L, RNF212, ADGRG1, RELA, ZNF862, P2RX3, BPNT1, RNF220, PIGM, PA2G4, SLC25A45, DYRK2, POLG, CKMT2, GPAT2, SOX4, CNOT6, DLG5, USP37, ZNF536, NCOA3, LMTK1, GREM1, TNFSF9, WEE2, ATP10D, CD38, JAG2, ZBTB21, EXD2, TAF4, RABGGTA, ZNF689, TRPV6, ZNF546, DUSP22, CNTLN, PSAT1, CRK, PRPS1, GTF3C4, ADGRL3, AOPEP, CD24, RTCB, PUS3, OPHN1, ZNF580, GPR62, RNF169, HACD1, CNDP1, AHCY, SMU1, PHF20, ZNF619, SULT1A4, SOX2, KLHL8, DDR1, ZBTB9, PWP1, ZDHHC3, SCGB3A2, ZNF207, GTF2H3, SMAD3, PHF12, ZNF200, PNKP, ADCYAP1R1, LARP6, ETV1, PSPH, HNRNPC, ZNF774, RAPGEF1, CREB1, SRFBP1, ADNP2, PBX1, ALKBH8, PRPF40A, ABL1, RBM12B, SORL1, TNFRSF25, NPEPL1, ZGLP1, TEAD1, TAC4, JAK1, BCAT2, MSL2, ADAM17, CD82, NR1H4, EEF1G, KCND2, USP38, ABHD17A, ERN1, BBS1, ZNF92, GEMIN5, PDP2, TAOK1, PRKX, MYNN, NAALAD2, GSPT1, COL5A3, ECHDC2, ZNF280C, ZNF426, RNF38, PATL1, NFIB, CDK4, CNTN2, CPB2, SETD7, PHF6, ZNF277, PIAS1, POMGNT1, ZDHHC7, ZNF43, TNIK, SYNE2, ERCC8, GNG7, ZSWIM5, TLE3, GRIK4, KCNN3, OXCT2, RNF185, NAT8, ZNF516, RDH13, SERGEF, CES4A, ACKR3, ZSCAN20, ANXA11, NCOA5, NR2F1, TAS2R3, PBX4, AHCTF1, ADAMTS14, MGST3, PPM1J, ARHGAP42, SP1, LIPG, WDR3, KDM4D, RFX8, COX6B2, DQX1, GUK1, ABL2, ZNF791, HEY1, HELZ, ETV3, ADAM15, DHX40, SLC16A8, F2R, TMLHE, EDC3, EIF3J, ZKSCAN3, USP8, CAPN10, SDHC, GEMIN4, ADSS2, NOTCH2, ZNF678, TNKS, USP9X, TAB2, FYTTD1, TLK2, ZNF562, SMC3, MAT1A, MKRN1, GALR2, ABCA10, IRF2BP2, PDSS2, KHDRBS1, ZNF792, CDC5L, ZNF79, ACOT4, JADE3, ZBTB10, SMAD4, TFAM, SHPK, ABCC9, MUSK, ALDH8A1, FOXN3, SSH1, LAMA5, RFX3, U2AF1L4, SLC27A4, ARL6IP4, ZCRB1, KRR1, POLE3, IPO7, FBXO2, TET2, ZNF770, QPCTL, MEX3C, HIF1A, CDS2, COQ7, RP2, CELF1, YEATS4, RFX7, CERCAM, ITGAV, SMAD9, POFUT3, NAV2, ZNF275, SUV39H2, SOX21, ZSCAN12, RNF180, UBR7, POLA1, CTBP2, ZFYVE26, UBE2B, TMX1, ADAM10, PNPLA7, TCF4, SSRP1, PHAX, PDGFC, MAP4K2, GRB7, ANOS1, ADNP, SOS1, MYCL, UBE4A, HAS3, SLC9A1, RASSF7, TNFAIP1, GALT, SRBD1, RGMA, PCBD2, PTCD1, DHX35, TXNRD1, ZBTB6, ROCK1, WNT3, ZNF624, TRAF6, ASS1, CHCHD3, GET3, DCLK2, MOCS3, BEST3, TIGD2, WBP11, SLC25A26, ABHD12, ADAMTS6, TET3, SLC5A12, APPL2, ZACN, NRP2, ZNF41, BCAN, HEY2, HNRNPA1, ZNF630, HNRNPK, CD55, ZMIZ1, ZSCAN29, WRN, ZNF319, MNX1, DDX52, SLC12A6, SULT1A1, ACYP1, ASH1L, PARP8, GSTCD, SNRNP200, ZNF844, POLR1B, DNAJB2, ASCC1, ABCA2, ABCC10, MRPS35, TDRD10, NF1, MED10, TRIM9, CTNNB1, TCF12, NPM1, SEMA7A, DCAKD, PURA, CHD9, NID1, BAZ1B, SEC24A, STK31, CCL28, LRRC59, PATZ1, ZNF646, PXYLP1, RAVER1, RNF216, DDX18, AUH, SRR, OR6B3, FAHD2B, GAS6, ZNF578, PIGN, NMRK1, SCYL1, SLC15A2, MAPRE1, NFAT5, ING3, MRPL41, RAC1, PPP2R5E, SUB1, COX6A1, SERHL2, GALNT1, MAPK1, HDAC9, UNC5C, SLC25A42, LCORL, TAF1, DAZAP1, CA11, PLCH2, HHIP, ALDH18A1, PTPRZ1, NUDT4, GAPVD1, GPC2, FKBP3, TRPS1, GPATCH8, TCF15, TRIM4, ZNF649, CAPRIN2, GRB14, FN3K, ZNF268, SGPL1, NCBP2, POU3F4, METTL6, RBX1, NTN1, PGP, TNPO1, MBOAT2, NBPF10, ABCF1, CNIH1, ZNF93, MIB2, NUCLEOLIN, THNSL2, ZNF444, ACBD3, CCDC169, PTPRE, PUS1, NHERF2, PPP1R10, NOC3L, MSTN, ZSCAN23, STK17B, ZNF782, MED20, CSNK2A1, CUL9, LONRF3, CLCN5, GLOD4, GP1BB, MED1, PPM1D, OXSR1, SLC39A14, SLC16A11, SLC7A6OS, DCAF5, FGF22, BCHE, PCGF3, GCLC, ZNF623, AFF4, ITPR2, GJC2, ENOSF1, NPFF, FCF1, SCN1B, ZNF551, PCYOX1, PM20D2, YES1, TOX4, ZNF572, SPEG, FGF11, CAPN12, NIFK, RADIL, ATXN1L, TLR4, AHCYL2, JOSD2, METTL14, ZFAND3, TADA2B, BACH1, CMKLR1, AMY2B, FOLR2, ZNF395, NFXL1, NOX1, TADA2A, ZBTB2, ZBTB5, TBL2, RAD50, EIF2S1, USP42, LSG1, LONP2, GBA2, BCO2, UTP15, MIDEAS, POLRMT, MYLK3, SNRPA1, ZNF70, REPIN1, ZKSCAN7, MRPL3, ZNF442, COX6C, ZNF614, ZEB1, POLR2I, DPF2, TMF1, ZNF229, POFUT1, PRDM5, ZNF670, TXNL4A, RAVER2, SLC4A9, ERAP1, STK4, ZNF510, TAAR5, MTMR1, MYO10, ZNF829, ZNF81, ZNF19, CASK, BRPF1, PPARA, CD207, HAGHL, SLC8A1, RNF39, KLF16, REL, CC2D1A, PHC1, TAF1B, SLC39A6, PEX12, SCAF8, PANX1, N4BP2, CBLL1, ZNF407, SULT1A2, ZNF778, SULT1C4, CYP20A1, ABTB1, KDM7A, CALCRL, ZNF805, FASTKD5, ATR, ZNF14, ZNF354C, DDX19B, CTNND2, KPNB1, ZNF845, PDE3B, NAGPA, TFCP2, GPSM2, SEC23IP, HDGF, LPL, RBM12, FFAR1, CDKN2A, SMURF2, KAT6A, PTS, DCTN5, PPP2R5A, FBXO30, RASSF4, NUDT22, TAT, NFRKB, NDUFS6, ABCA5, GALNT10, ADAMTS12, SH3GL3, EIF3A, ECHS1, DBR1, TRMT5, CRY1, ABCC4, ART3, RSF1, DTHD1, CHST15, UBTF

Column: Table_7.xlsx-475_overlapping_genes-BMP2K
Caption: Click here for additional data file
Genes (474): GDNF, FNTA, PKN2, WNK3, HDAC4, ABCA1, AOAH, ERAP2, BTK, MYD88, CD9, GRM3, FGF1, TRPV2, CD83, IL15, SIK2, KCNH1, MMP17, PLTP, TLR7, HIF1A, YAP1, EPHB6, NQO1, TLR5, KCNK9, TEP1, HNMT, PDPK1, HRH1, IRF3, PTPRS, GHR, GEM, CSF1, PYGL, FOSL2, NAMPT, NCOA3, LIMK2, MAPK3, E2F1, STS, S1PR1, SUMO1, MTF1, CEBPB, OXER1, CSF1R, OLR1, KCNJ9, ERAP1, DGAT1, PNKP, GAS6, NR1D1, CD7, KCNA4, P2RX4, KCNQ5, DLL1, EPHB1, ADRB1, GRIA2, ASIC2, CD86, RUNX2, PPT1, KHK, GRIK2, GCH1, CASP7, KCND1, NLRP3, RNF43, TSPO, GSK3A, KCNT2, LTC4S, ARAF, RTN4R, UCHL5, NCAM1, GPR34, KCNC1, KCNC3, RIPK2, BRAF, OAT, ATF3, TRPV6, DPYD, BRSK1, GPR84, MTMR1, RORA, FAAH2, ITPR2, CASP6, KCNH3, HCN1, SMAD1, EPCAM, KCNN1, KDM5B, ST14, CLCF1, VIPR1, KCNA1, LIMK1, SCG3, TXNIP, SCN9A, ECE1, BCR, CASP3, SP1, NLRC5, CRY1, SPEG, CNTFR, LPAR5, SATB1, KIT, FPR1, SOCS1, RXFP1, IL16, GRIK4, ANK1, MYCN, EPHA5, CSF3R, KCNA5, GRM5, ABCC8, KCNK3, CDK2, HCK, PDE4D, WNT7A, ANXA1, GSK3B, PTGIS, NRP1, ITPR1, EDN1, SDC2, LIFR, FGR, ABCC9, TRPM2, CCR1, TLR3, NEK1, TRAF6, PDE8A, SGK1, DLL3, DRD1, C1QB, OSMR, MMP16, CDKL1, NEDD4, KAT6B, CBR1, SFRP4, IRF1, JAK3, CBL, PDE2A, HCN2, BIRC3, ARRB1, LAMP1, DYRK3, FBXW7, TRPC3, BRD3, NFKB1, ACVR1, NRG4, TAOK3, PDE1A, IRAK3, GRM8, HGF, JUN, LPAR6, IMPA2, STK38, UBP1, OPHN1, VDAC2, TAP1, GRM1, SOCS3, RIGI, PRDX4, CASP1, IL1A, LEPR, CD276, DDR1, CNGA3, SOAT1, CD14, NPY1R, KCNN4, MCHR1, MAP4, CD44, TPP1, GRIA3, KCNN3, CASP8, FGF14, FOXP1, MANF, MMP15, NRG1, BCL2, NEK6, KCNC2, BRSK2, HMOX1, FUT4, NUAK2, MMP14, ROCK1, FNTB, FAS, LRP1, TLR6, VDAC3, SMO, LOXL2, CD3E, FZD7, PAK1, LY96, CDKL2, SCN3A, CHIT1, ANXA5, SRC, KCNB1, CBX7, MKNK1, KCNC4, GPX1, DCLK1, FPR3, BMPR2, LGR5, PAK4, BMP2, S1PR3, G3BP1, SCN2A, REL, LIPG, ASIC1, PCSK5, STK33, RENBP, RORB, MGLL, PLD2, CD4, SETD7, ASGR1, DGAT2, PTPRC, PLK2, CTF1, GPR17, RUNX3, KCNJ3, CDK5, EDNRB, IL32, C5AR1, KCNA3, NFKB2, CD59, ERF, TREM2, VCAM1, KCNA2, PTBP1, CAV1, NR4A3, BCL6, PTK7, FKBP5, BACE2, QPCT, GRIA4, JAG2, PDE3A, LATS2, CD38, HSPB8, GPR85, PARP2, SMYD2, THRB, CCR5, GRM7, WEE1, PTAFR, PIM1, DLG4, NUAK1, ADRB2, HPSE, GRM2, IRF8, CXCR4, PPARG, GALC, PDK3, FOXO1, SCN1A, HDAC7, TLR1, VIPR2, PPARA, GPR63, MKNK2, BACH1, DNPEP, E2F3, FOXC1, HPGDS, VIP, P4HA1, PAK2, PDGFB, DDR2, KCNB2, ZEB2, FOSL1, KAT2B, KLF4, UPP1, CLCN2, EPHA2, RUNX1, STAT6, EGR1, ADCY5, PDE1B, FGF2, NTRK3, FADS2, ANXA2, ERBB4, KCNQ1, CD33, FLNA, SMAD7, AAK1, KCNT1, C1S, MERTK, NPY5R, ACKR3, EPHB4, GRN, AKT3, UCP2, JAK2, EHMT2, NR0B1, BST2, STMN1, CLIC1, UCHL1, APOE, IL1B, ISG15, TGFB2, PML, HRH3, FGL2, DEK, FN3K, MGAT2, CNTF, BRPF1, IGF1, FOLR1, RTN4, CD37, PLCB1, JAK1, FOS, RGMA, NOD1, ELK3, ARSA, KCND3, IL1R1, ICAM1, KLK7, EPHA4, GALR1, KCNH2, CRHBP, TYRO3, EPHA6, KCNQ3, DMPK, STAT3, CCL2, PDGFA, GRM4, AHR, PEPD, CNTLN, LGMN, WNT5A, SRPK2, BCAT2, MYLK, NOS1, TLR2, IGF1R, CXCL2, P2RY6, KMT2A, CASP4, TLR4, HCN4, CCL3, TGFB3, LPAR2, EPHA8, CCL5, EPHA7, LYN, BRPF3, ECE2, GPR12, NQO2, BMP1, EPHB3, SPHK1, SKP2, KCNJ5, KCNQ2, SCN8A, MUC1, TREM1, GSTP1, IL18, L1CAM, KCNJ4, FOLR2, EDNRA, MTM1, STYK1, DYSF, TESK2, KYNU, CDK8, STAT1, ADCY1, HSPB1, HDAC1

Column: Table_5.xlsx-100_overlapping_genes-JAK1
Caption: Click here for additional data file
Genes (99): LIPG, ABCC9, PPM1D, PURA, VTCN1, MMP16, CLCN3, KCNN3, TXNIP, CR2, KDM5B, RGMA, APEX1, SENP1, EPCAM, SSRP1, FADS2, ABCA1, SRR, CD38, TLR4, OPHN1, TSHR, ACKR3, EGFR, G3BP1, TAOK1, TRAF6, DCLK2, LCAT, KDM1B, HNMT, EDNRB, CRY1, RSF1, SOX2, CD24, TOP1, GHRHR, KDM7A, DPP8, DYRK2, PDE1C, BRD3, FANCF, DDR1, GRIK4, ATAD2, PDGFC, TKTL1, PDE3B, SGPL1, MTMR1, PNMT, MKRN1, TAAR5, SENP8, FOLR2, ARSB, HDAC9, ERAP1, TRPV6, GALR2, REL, SETD7, CBL, NRP2, EP300, KAT6B, GREM1, CNTN2, FFAR1, BRPF1, KDM5A, NCOA3, JAG2, IL12A, SP1, SMAD1, TAF2, BACH1, TAT, CREB1, PIM3, SMAD9, CD22, ACLY, GRM3, NR1H4, PAK2, WNK3, CNTLN, CDK4, DYSF, ABL1, HCN2, ROBO1, ITPR2, HIF1A
